Paper: PMC10247572
Gene lists read by software from the paper's tables and supplementary files (Rummagene). Names were converted to human gene symbols, whatever the organism studied; row order is not kept.

Column: 18_2023_4822_MOESM1_ESM.pdf-0-Gene_Symbol
Caption: Supplementary file1 (PDF 786 KB)
Genes (49): ARL13B, ARL15, BET1, BET1L, BNIP1, CDC42, CLDN1, CLDN3, CLDN4, GORASP1, GORASP2, GOSR1, GOSR2, PLCB4, PLCD1, PLCD3, PLD1, PLD2, PLSCR1, PLSCR3, RAB27A, RAB27B, RHOD, RHOF, RND3, SDCBP, SEC22A, SEC22B, SEC22C, SNAP23, SNAP25, SNAP29, SNX11, SNX17, STX16, STX18, STX2, STX3, STX4, STX7, STXBP3, SYT1, SYTL2, TAMALIN, USE1, VAMP7, VAMP8, VTI1B, YKT6

Column: 18_2023_4822_MOESM1_ESM.pdf-1-Gene_Symbol
Caption: Supplementary file1 (PDF 786 KB)
Genes (14): GOSR1, GOSR2, RAB27A, RAB27B, SEC22A, SEC22B, SEC22C, SNAP23, SNAP25, SNAP29, STX2, VAMP7, VAMP8, YKT6

Column: 18_2023_4822_MOESM1_ESM.pdf-2-STX3
Caption: Supplementary file1 (PDF 786 KB)
Genes (14): BET1, BET1L, BNIP1, CDC42, GORASP1, GORASP2, STX16, STX18, STX3, STX4, STX7, TAMALIN, USE1, VTI1B

Column: 18_2023_4822_MOESM1_ESM.pdf-3-ARL13B
Caption: Supplementary file1 (PDF 786 KB)
Genes (13): ARL13B, ARL15, CLDN1, CLDN3, CLDN4, PLCB4, PLCD1, PLCD3, PLD1, PLD2, PLSCR1, PLSCR3, RHOD

Column: 18_2023_4822_MOESM1_ESM.pdf-4-RND3
Caption: Supplementary file1 (PDF 786 KB)
Genes (8): RHOF, RND3, SDCBP, SNX11, SNX17, STXBP3, SYT1, SYTL2

Column: 18_2023_4822_MOESM1_ESM.pdf-5-Gene
Caption: Supplementary file1 (PDF 786 KB)
Genes (17): ALPP, ANO1, ANXA1, CAP1, CAPZB, DOCK10, GNA11, GPRC5C, HAS3, NHERF1, PLCB4, PODXL, ROR1, RRAS2, SLC44A2, SLC4A7, TXN
